Paper: PMC7555916
Gene lists read by software from the paper's tables and supplementary files (Rummagene). Names were converted to human gene symbols, whatever the organism studied; row order is not kept.

Column: ijms-21-06690.nxml--Gene_Stable_ID
Caption: The relative expression of this group of 11 genes (**Table 3**)  List of 11 S switches intersected between IHC and PAM50 classificationsENSG00000087586ENSG00000134057ENSG00000157456ENSG00000117399ENSG00000093009ENSG00000170312ENSG00000135476ENSG00000117650ENSG00000166851ENSG00000164611ENSG00000085999
Genes (11): AURKA, CCNB1, CCNB2, CDC20, CDC45, CDK1, ESPL1, NEK2, PLK1, PTTG1, RAD54L
